Paper: PMC9990359
Source: Rummagene, which extracts columns of genes from supplementary tables. Genes are given as human symbols even where the study used another organism, and not in the table's order.

Column: 12951_2023_1834_MOESM6_ESM.xlsx-Table_S2-Unnamed_1
Caption: estrus, LC–MS/MS analysis was performed. As a result, 1549 proteins were identified (Additional file **6**)  Additional file 6: Table S2. Relative abundance of proteins in the uterine luminal fluid-Evs
Genes (1445): ARHGAP17 FCN2 USP9X ANPEP RPL13 IPO7 UAP1 ATP5F1B PODXL PGD CAPNS1 DIP2B DYNC1H1 ITGA2 FNDC1 ETFDH B4GALT1 C1R ARCN1 SLC4A1 ERGIC1 EIF4A3 MYBBP1A MAN2C1 GNB4 SLC44A2 MYD88 CCT6A MYO1D ST13 HYI HSPA6 MYH14 CDH1 ESYT1 RPS7 USP32 TOLLIP ATP5F1A SLC24A4 RUVBL1 MSN ABCC1 CGNL1 FLNA CSRP1 PDIA4 SLC19A3 HS6ST1 TTC38 PLCB1 SMPDL3B CLCN3 CXADR FRK ARF1 MRC2 SERPINB2 PATJ PLLP VPS28 RPL10A YIPF6 IER3IP1 RPL4 ENO1 APOB SRI RPS24 DPP4 CTSL SCAMP1 NAPA GPX3 OPTC GAS6 PSMA3 NBL1 RPL27A GDI2 YWHAB LRP1 CEACAM1 BAG6 EMB ADAM9 LLGL2 SSB TLNRD1 HSPA1B OPLAH RAP1A RPS2 GNA13 PTGFRN LRP2 ARHGAP18 HSP90AB1 PSMA5 AARS1 PSMC5 ARSA FLNB RAB25 STOML2 KRAS PSMC4 CAD COPA FGB EIF3A GPRC5A GBA1 ACTR2 RPL22 LITAF TMEM109 PSMA4 SLCO1A2 FOLR1 PGAM1 TRAPPC4 CISD2 EEF1G LRRC59 KCMF1 TPM2 EFNA1 CHMP2B LNPEP APOA2 CKB CD320 RHOG LARS1 MGST1 FLOT1 ATP5MF SLC11A2 SLC1A5 GRB2 PRKACB MYLK ARF4 EIF3H YWHAZ SCN2A NSF SHC1 UPK3B ASAH1 CALM2 CLCN7 SYPL1 GANAB CD200 TOM1 ACOT7 HSPA2 ISG15 FGD5 PDZK1 EIF4A2 RER1 ARSD PGM2 SCAMP3 RPS11 ALDH16A1 DNAJB11 YIPF3 APOH CAPN2 CHMP3 CHI3L1 TES CRB2 ATP1B1 ATP6V1H HSPG2 DPP7 OTUB1 RAB11B GOT2 CDK3 BRCA2 BLVRB CD9 ZDHHC20 PRRG1 HPX MDH2 TSPAN15 DNPEP FN1 SORL1 CSNK1G1 RPS10 PSAP CFH DPM1 CHMP6 RABAC1 RPS18 RPN2 ATP6V1G1 GRN TNFAIP3 TXN VPS13C CTSA XPO5 ARMC8 RPL3 LGMN CD86 HNRNPR EHD1 SLC25A6 TRAPPC3 PSMB3 TPM3 ALPL GGT1 FDPS NAP1L1 PLA2G10 H1-0 S100A9 MT-CO2 AKR1A1 PGCKA1 FGL2 GPI ATP8B1 CHP1 MMP8 PPP1R7 UBR4 RAB5C ARPC3 MYO7A RNH1 CYB5R3 RPS15 VPS16 SLC75A1 TAOK1 CRIM1 STK24 GFPT1 ARPC5L PRKCD SERPINB11 FAM20A CUL3 SERPINH1 DPYSL2 SNRNP200 COPB1 LAMP2 ENDOD1 SLC16A6 NIBAN2 ATP6V1D LRPAP1 PFN1 GOLGA7 ANXA5 HP1BP3 CPM TMPRSS4 SMIM5 CEMIP2 HPRT1 TCIRG1 RAP1B AFM SLC3A2 CTSS SRSF3 DSC3 ACSL4 TXNDC17 PSMB1 CRIP2 MYADM GDI1 RAP2A FAM120A SNRPD3 HNRNPU HNRNPH1 PGK1 RPL15 CHMP4C B3GALNT1 RPL28 MET CNIH2 CSNK2A1 ACSBG1 RAB4A TMEM165 NAPG MUC1 ATP6V0D1 UBE2D3 UNC13D S100A1 CHMP4B C3 GPC4 CHRDL1 CCM2 PCYOX1 MME CD59 NPC2 GNG2 TGM2 PLS1 CD151 PALM WWP1 AGRN DSTN CSNK1G3 GNAS HBB STT3B AP1G1 ALDH7A1 PSAT1 ALCAM CAPZA2 CNDP2 HNRNPD TMEM87A FCN1 ERP44 TPM1 TSLIG3B STK16 GALNT2 UPK3BL2 HACD3 GLIPR2 NT5E P4HB C1QTNF3 DYNC1LI2 MFGE8 CD109 ARPC4 VAMP7 MTPN PHKB CPT1A CCDC170 CD58 TSPAN13 TPMT FSCN1 PSMC6 SOD3 WFDC2 SLC16A1 LRRN4CL KCNK1 PLA2G7 MYOF P3H1 CTSD VTA1 CCN2 AP1B1 YWHAH LASP1 STK10 S100A8 ATP6V0C FASN YWHAQ MGST2 JCHAIN COX4I1 PLCB3 MGAT1 DPCD RACK1 MYO5C TUBA1A RPL23 ACADS MELTF PRMT1 PGAP6 RPS15A LRP8 GNG10 TRAPPC8 ACAT2 CC2D1B LIN7C PCBP1 COPS8 SLC28A2 WASF2 TMBIM1 USP7 APOC3 FKBP1A GALNT1 DLAT CNP TRPV5 ALS2 RTL9 SERPINB5 CPNE3 ADAM28 RPS6 GPC1 ARF6 LAP3 CC2D1A ACTN4 THY1 SLC12A7 POFUT2 ALDH6A1 PRRT1B CDIPT RASA4B SOX3 ACTR3 SMPD1 PPP1CB PLS3 SLC44A1 SRC DDX39B SFT2D2 ITGAL A4GALT CHMP4A ENPP1 RPL5 YWHAG CFB TF SCAMP2 MMP2 APOA1 UEVLD CMTM6 SUMO2 GALNT12 A2M SLC36A2 COL3A1 CASK SLC44A4 STX3 AKR1B1 ANXA1 ATP13A3 EPHB2 SLC3A1 MADD ATP5F1C ARL2 RAB2A TMPRSS2 AGT RO60 SORT1 ZC3H18 IFNG SURF4 PEBP1 CD38 NAALADL1 EPHX1 ARF5 H2AC12 SLC33A1 SERPINF2 SULT2A1 SPTB TRAF3IP2 CCT8 FLII SCIN PPIB CHMP5 PSMD3 HP SLC39A2 GNG12 RPS3 TMEM181 STEAP4 SEC23B AP2B1 GPRC5C EPB41 SCNN1G PSMB6 GPM6B ATP2B4 GSN COXFA4 MTAP PAK2 RPS9 GOT1 GFM2 MX1 ENTPD1 RAC1 EZR KIF21A AP2S1 FERMT1 PKM ANXA4 RPS19 TTR TAGLN2 CLGN SLC5A1 FETUB TPI1 PTPRJ SEPTIN7 CAB39 MUC13 NME3 SYTL4 RPL24 CYRIB CSNK1A1 EPS8L2 TMED10 GNL1 B2M ENPP3 TALDO1 TPPP3 B4GALT5 GNAQ ST14 RPN1 DCXR ADIPOQ B3GNT7 TAP2 ABCC4 MPZL2 PPP2R2A SDHA PSMD2 CLTC NDRG1 GNB1 MANSC1 VCL RAB3D PI4K2A SIRPA PPP2R1A BROX STC1 RPS4X TIMP1 TMC5 TPP1 ESYT2 PRPSAP1 CAV1 SELENOF SLC27A2 AHNAK GALNS DNAJC5 IST1 TTLL12 RHOA CDH13 CAT ADAMTS1 MVB12A CAPG FAM20C RAB6A ELOB CDC50B LGALS8 FBLN5 CFL1 ATP6V0A4 ANXA11 TC2N SF3B1 VNN1 SERPINA11 ACTR1A BAIAP2 PSMD11 JAKMIP1 IL6ST MAL2 POR GMDS STX8 RPS12 TMEM125 SPOCK2 CAPN5 EEF1A1 EFTUD2 AGTRAP BASP1 S100A2 PROS1 HSPA13 COPS6 ASPG CANX TNPO1 DLG1 ANO6 HSD17B12 CLIC1 H1-4 PLSCR1 NAXD FDFT1 CFD ITGB1 YWHAE SLC12A4 BAG2 ATP6V1A DCAF8 CD55 MYO1E TMEM205 CP SLPI AGPAT3 LRBA FTL WBP2 MFSD6 CCT7 TUBB4B NAALAD2 PI4KA PSMD1 VPS37B CTNND1 LRRC57 PALS1 RBP4 RRAS2 VAT1 FCSK RAB35 GNA11 VDAC2 NHLRC3 GLMP SLC28A3 YKT6 NUCB1 DNAJA2 PPIA RPS16 MYO1B RDH11 RAB5A DDAH2 ATP13A4 HSPA5 SLC31A2 STT3A GALK1 SH3GL2 UGT1A6 BCAM DDB1 KIF13A NUCLEOLIN MYL12A IRF3 PSMD5 GNAO1 YES1 CHL1 SLC2A13 CCT3 SEC31A PSMC2 EVPL PSMC3 HSPE1 ENTPD8 PON1 FTH1 HEXB B4GAT1 UGP2 SLC5A6 DKK3 MIF MAL RPS3A TMED7 TMEM106B SLC31A1 CCT5 ATP6V1C1 GCA QPCT ITGAV ATP2B1 GNAI1 CEP57 SRSF1 LIPG PTPN6 HNRNPUL2 LGALS1 RNF213 ADA PFKM ABCF1 ITGA3 TM9SF3 PRSS23 HAPLN1 UXS1 RAB13 CA1 TMED2 ADORA2B FABP3 FLOT2 AP3D1 MYO1C VPS39 CFI NCKAP1 KRT7 NUCB2 APOA4 TECR FARP1 STAT1 SLC35F6 UBE2K RIDA MBOAT7 FAM3C TMEM167A IQGAP2 ATP6AP1 CYSTM1 ACTB ALAD PSMB4 RARS1 CLDN4 AZGP1 ALOX15 PGM1 TSPAN7 A1BG CAP1 RPSA STIP1 TMEM9B HARS1 IGSF8 CAND1 HEXA RPL12 EPS8 APMAP ADAM10 CAPN7 PDLIM5 GNB2 GSTP1 ISYNA1 ABHD6 PCDHA11 HADHA NAPRT VCAN EPHB4 VPS4A PSME2 GPD1L TFRC PCOLCE2 IDH1 DAG1 RUVBL2 ASAP1 ALDOA ACP2 GORASP2 PFKL KRT8 HSP90B1 DNAJC7 TINAGL1 MON2 TUBB ANXA8 PIGR SOD1 DOCK9 MARCKS CNPY2 RPL10 SKP1 EPB42 RPL8 ATP11B ULK3 PSPH FUCA1 TARS1 MYBPC1 FCGBP LSS SERPINA1 PRXL2A SLC15A1 CD81 CACNA2D1 EHD2 PLOD2 PTTG1IP LARP1 ELP1 RNASET2 PAK4 CAVIN1 PABPC1 EIF3M NRAS CSNK2A2 OCLN ERBB3 TM9SF1 CST3 VAMP2 SMAD9 BST1 LMAN1 TDRKH MDH1 RPL18 SEMA4B HSPBP1 CNTN3 SLC2A3 UTRN CALR GPX1 CST6 RPLP2 NOP56 ERMP1 SCARB1 PADI2 ATP6V1C2 CMPK1 TSPAN1 PHPT1 QSOX2 HYOU1 TRA2B LDLR FAM234A LGALS3 ALDH3B1 ITGB5 PLP2 TM9SF2 SEMA3G RHCG TJP1 APEH RPS13 FMO5 ITGB3 APOE LGALS9 TOR1AIP2 SNAP23 SYNCRIP PTPRG CDHR3 S100A10 ATP5PO FIS1 PYGL GRB7 WDR77 CETN2 RHOF PSMD14 ALDH1A1 RAB5B PACSIN3 TM4SF1 WDR1 TGM1 HSPB1 PRDX6 LMAN2 TRAPPC5 RAB22A RPL35A REEP5 MYH11 BSG SEPTIN9 MGRN1 CLU SERINC5 VTN SEC24A LIPA PLBD2 AK1 NGLY1 HUWE1 MEP1B MAOA F2 MYL6 ATP6V0A1 UPF1 QSOX1 PROM2 SEL1L CSTB ITFG1 CSNK2B CTDSP1 ITCH CALD1 ACE SLC30A3 OSBP PRSS8 GIPC1 CARMIL1 COLEC12 GK SLC26A4 FGG ARHGDIA DHX15 NTNG1 DHX9 CLIC3 GPA33 ANXA6 CA2 ATP9A AP2M1 S100A14 B3GNT5 PICK1 FOXF2 SLC52A3 VTCN1 ERGIC2 ARL8A VDAC1 RPL6 USO1 MYL9 MYO5B EIF2B5 TXNIP USP5 HNRNPK MAN2B1 ALDH9A1 MARCKSL1 S100A6 EIF5A SPINT2 PLXNB2 PLCD1 RPL34 TAPBP SORD ILDR1 UBASH3B RPL21 CD46 LGI2 CRYAB PRKAR2A B3GAT3 ORM1 ATP6V1F HRG F11R CROCC2 PSMD7 PSCA ATXN10 UBA1 PDCD6 CD2AP SAR1A AHCYL1 EEF2 GRTP1 CAPN1 PDGFD PLOD1 NPC1 PSMD9 PARD6B ITGA6 MGAT5 GCN1 TCTN3 PGRMC1 ITPR3 LYPLA2 TBCD STEAP2 GCNT1 RAB2B SH3GLB1 ITGB2 TKFC ENTPD3 EPN3 CYB5A GALK2 DYNLRB1 PSMD13 GNAI2 ATP2A2 SPTAN1 GET3 DNAJA1 PRPF8 PTBP1 SEC23A SERPINC1 STXBP1 LDHA PRDX5 MACROH2A1 ICAM1 MYO6 CLINT1 SRSF7 ABCD3 CSE1L MAN2A2 PPP2CB RPS5 LDHB ITGA5 PNMA5 SMOC1 RAB27B VCP DHCR24 ARL8B AP2A2 CTSC EIF2S3 EGF NEDD4L KCTD12 LPAR3 STAMBP RPL31 INHBB NHERF1 UBB ZFAND2B EHD4 RAB1A UQCRC2 SLC2A8 PPT1 HNRNPA3 VPS4B GYS1 KDM2A CYP17A1 IL24 PLPP2 ARHGAP1 CTSH ARRDC1 HAVCR1 EFR3A RALB TMEM132A PACSIN2 HACL2 CIB1 RPL7 STUB1 CD5L SERPINB7 MAPK3 ITIH4 PTK7 CCT2 PTP4A2 RPS17 PZP TMEM102 NDUFB10 PTPRF CD47 CTSB FCGRT IL1RAP PKHD1L1 ITGB6 PHGDH VARS1 PPL LAMP1 EPCAM CLIC5 ARL1 CLDN7 CTNNA1 MAN2A1 PRDX1 HAPLN3 LGALS3BP C4BPA GPM6A ITM2B RPS14 C6orf132 RAB9B DDX3Y JUP CTTN ATP6V0D2 SLC1A1 OSTF1 IFI30 UPP1 CDCP1 NOS1 SNX18 AP2A1 C2orf72 DYNC1I2 SDCBP2 PRMT5 FGA HNRNPA1 VPS37C CREG1 PHB2 TLR2 UBL3 ABCA12 STIM1 CAPS STXBP2 ANXA2 PGLYRP2 DCN MTOR RAB14 VSIG10 TMED5 PARK7 HSH2D TMED9 MUC4 SEC11A PRNP ACTR6 DAD1 SYNGR2 AGA ALDH3A2 NAP1L4 ABL2 EGFR TMC4 RPL14 PRDX2 ALDOC RRAS PEF1 CD44 RAP2C ARPC2 TLR6 ABCE1 CUTA DEFB1 RAB21 MEAK7 RTN4 GALC TSPAN6 ADPGK RHPN2 ERBB4 TMED4 CDH17 RAB7A PDIA3 FAAH PFKP NME2 NPTN FUCA2 TAX1BP3 LTA4H RBM4B CSPG5 IQGAP1 ARHGAP27 COL18A1 ATP11A ILK NRP2 RPL18A M6PR GAPDH PLA2G4A DCC STX7 S100A11 IL1R1 CHMP2A ALB ITM2C IGF2R COX6B1 DDX17 KPNB1 ATP6V1E1 PLG ATP1A1 TXNDC11 SDHB OAF PDCD6IP RPL7A TOM1L1 NCSTN SNTB1 S100G ATP6AP2 IDH2 SCARB2 EIF4A1 P2RY2 COPB2 ADCY7 HPN TUBA4A DPEP2 TAGLN CYTH3 ACP5 PDCD10 ITGA7 C4A F5 SDF4 NARS1 PLP1 EIF3L GALNT18 RAB18 RAB27A GAK GLB1 RAN DHRS7 SYNGR1 PLEKHB2 RALA HNRNPC SPAG1 RDX ARPC1B VAC14 ATP8A1 ATOX1 ANK1 CLEC3B NEU1 CDC50A KRT18 SH3GL1 MYH9 EPRS1 NAALADL2 VBP1 CD63 UBE2V1 ABCB6 RPLP0 S100A12 SNRPE ATP1B3 USP15 PGRMC2 ACO1 PTGIS COG5 ITGB1BP1 GLG1 TACSTD2 TSPAN14 ATP6V1B2 GC DNAH11 GOLM1 PRPS2 VNN2 RPL9 CPNE1 TLN1 RTN4RL1 AP3B1 NAAA PLET1 BAIAP2L1 RPS8 SLC12A9 HSP90AA1 COPG2 ACTC1 GGTA1 SRSF2 TBC1D10A NUTF2 PSMB7 GIPC2 BCAS1 ILF2 CYFIP2 SDCBP PTPRB RPL30 CDC42 ERBB2 DNASE2 PRDX3 PNP DMBT1 ERLIN2 SSR4 GNAI3 TCP1 ACLY TEK EPHB6 SF3B3 STXBP3 EPN1 SLC37A2 OSBPL3 GNS ANXA7 PDZK1IP1 CTNNB1 ITIH2 KIF5B PSMA1 CPD HMGB2 SLC29A1 PSMA6 RFFL CCT4 SEC22B MPZL1 NCALD KATNAL2 CRK RPL13A PYGB GLA HSPA4 DDOST SERPINI1 HSPA8 LYN RPL17-C18orf32 AHSG PROCR PTGES3 DEK NPR3 AHCY ENPEP MAT2A KIF21B PSMA7 MROH1 ATRN TFG SPAST CASP7 TLL2 MVP BCAP31 CANT1 HNRNPM PDHA1 LANCL2 KRIT1 GPRC5B RPS27A SCPEP1 USP14 CLIC4 WASHC5

Column: 12951_2023_1834_MOESM10_ESM.xlsx-Supplementary_Table_6-Unnamed_1
Caption: Additional file 10: Table S6. Differentially abundant proteins in PTR cells treated with ULF-Evs
Genes (219): DDX60 SH3BP1 GRIK2 NFX1 CEP170 LGALS9 SRP19 DDX3Y CAST BCR A2M MNDA RNGTT CAMLG MTRF1L PPP1R2 ENTPD3 PRKAB1 RPS10 DLG2 TMPRSS2 WIZ CASP7 TOM1 SZRD1 CYSTM1 OAS1 USP18 ZNF185 CHAC1 PARP9 CPNE2 MRPL54 B2M SDCBP2 TAP2 ANXA2 ZBTB22 ZC3H14 C19orf53 PSMB8 SERBP1 CDV3 IFI44L SDCBP S100A8 FSTL3 ACP5 SDC1 BASP1 AHNAK2 IL1RAP DSN1 RIGI OASL TAP1 CEACAM1 STAT2 YTHDF1 TBX3 RPLP2 AP1S1 MEP1B RAB27B UBAP2L JPT1 HNRNPL MX1 MYH10 CPQ SAMD9 RBM42 NOPCHAP1 LRATD1 NT5C3A NMI LLPH VAMP3 FAM184B ECT2 LPIN2 MRTFA EMB PLSCR1 RSRC1 ARPP19 OBI1 PHLDA2 RBX1 IFI30 CDCA5 GALNT4 RSAD2 MDC1 HNRNPU P3H1 MCFD2 PTDSS2 HMGN1 LMO7 DHX58 YME1L1 PSME1 HERC6 DPYS IQCB1 IRAK3 IFI35 BST2 TIMP2 SCD RPH3A IFITM1 ERC2 ATG13 PLA2G10 GGT1 ARMCX4 EIF4EBP2 EIF4G1 JPT2 HRH4 SH3PXD2A MARCKS TRIM22 CEMIP2 ENTPD1 REDIC1 PARP14 PINX1 PAGE4 ERAP2 CCNT1 ERAP1 ZNF444 NPTN TNFAIP3 PCNP MIGA1 RNASEL UBE2L6 CAV2 S100A9 MUC1 VIM RTP4 CLDN3 SCAF4 ZNF638 PZP ISG15 PTPN18 IFIT2 C1orf116 ARL6IP4 ANKFY1 SLC16A1 CFDP1 MUC4 C6orf132 RNF115 HDAC9 ZDHHC5 PML TSPAN1 TUBGCP4 METAP2 H2BC26 MAVS FAM169A SLFN11 IFIT1 MRPL53 STXBP6 GRIPAP1 RFC1 COX6A1 YBX2 HERC5 PSMB10 STAT1 LSR OAS2 FLT1 GBP1 ARID1B AHNAK PSMB9 IFIH1 SYNRG EIF2AK2 MX2 EIF1AD EXOSC4 CCDC27 GBP2 ACSL5 PSME2 ATF7IP MAP4 NDUFV3 PSMD4 CNP CIAO2A CENPF IFI44 DQX1 SCEL GPATCH4 RNF149 LIMA1 KIFC1 LGALS3BP CYP19A1 CMPK2 ABCB9 MSANTD4 SLC5A1 BTF3

Column: 12951_2023_1834_MOESM9_ESM.xlsx-Table_S5-Table_S5_Protein-protein_interaction_in_clusters_1_and_2
Caption: the abundance level of which increased or decreased with time (Fig. 3A). Cluster 1 (2**9**)  Additional file 9: Table S5. Protein-protein interaction in clusters 1 and 2
Genes (380): TM9SF3 ST14 SLC26A4 DPP7 PLG NAPA NME2 CFI TMPRSS2 MDH2 S100G ATP6V1D RPL13A PSAP RAB22A NTNG1 CHMP4C CDH17 SOX3 RAB11B SLC44A2 CTSS BASP1 EIF4A2 SOD3 ORM1 PRDX2 PDHA1 A4GALT PGM2 FUCA2 VTCN1 VCL YIPF6 SCARB2 TNPO1 SYNCRIP PSMA3 FCSK TLN1 RPL6 GAK RPL10L TUBB4B MELTF MAN2C1 PTGES3 TUBB2B PTPN6 UEVLD ATP6V0D1 PSMD3 RPL24 COPA TMEM106B RAP1B CST3 GALNT18 RPL21 EPHB2 HSPA4 ATP6V1C1 FDFT1 ANXA11 ITGB3 RTN4 FAM3C RPS6 RPL18A STXBP2 RHCG TSPAN13 PLA2G4A UAP1 PSMD11 MUC4 EPHB6 P3H1 SCN2A TALDO1 CP DYNC1I2 AGPAT3 COPB2 VPS4B PRDX1 GPM6B MX1 HSPA2 RPL35A ATP6V1C2 SUMO2 TKFC ANXA6 DAG1 ALPL GAPDH ALB S100A14 GGT1 RPS4X GRN MYO1D ERP44 PSMC6 CDCP1 NHERF1 PDGFD SOD1 CD55 TPPP3 ACTC1 NUCB1 ILK AZGP1 CTSC MARCKSL1 EFNA1 JCHAIN CLCN7 ITM2B ALDH3A2 PSMD2 RPL8 TUBA4A LDLR ATP9A STAT5B CA1 ARPC1B PLCD1 CRIM1 ENPP3 GNL1 FGA ACP5 TMEM102 LDHB CTSA AFM NPC2 SLC31A2 SNAP23 TRAPPC8 TMEM125 TECR ITGAV IST1 COL3A1 CLDN4 LNPEP HAPLN3 PRKCD A1BG VPS39 RABAC1 FETUB ATP11B RAB5B PSME2 RNASET2 RACK1 BROX GBA1 FCN2 TMED10 VAMP2 GNS GORASP2 GIPC1 RAB5A RPL4 IRF3 ADORA2B RUVBL1 ATP8A1 PTPRG PATJ ATP6V1E1 MTOR UPP1 RAB9B ACAT2 STUB1 CFH YWHAB RPS3 RAB14 ITGA3 RAB5C HP SF3B3 APOC3 HUWE1 ARF1 ENTPD8 PFKL TUBB2A SLC3A1 RPS18 VDAC2 MMP2 PADI2 CLDN7 CD81 DSTN YWHAZ CRKL GC RPS10 CAT PLP1 FGG STIP1 KRAS ATOX1 CHMP2B SCPEP1 HNRNPU RPS3A TMED2 FTL FN1 SLC16A1 ANXA5 RPS27A HRG HSH2D ESYT2 CCN2 AGA RAN APOA1 DHX15 CTSL HNRNPM HEXB PGD DNAJA1 CCT8 GCA SLC28A2 CD38 ERBB4 CPNE3 VPS16 MARCKS FCN1 B3GNT7 SERPINB11 SEC11A APOA4 CDH1 RPS8 CTSB ICAM1 VPS37B SLC28A3 STT3A CHL1 MME CD58 ACP2 SLC3A2 CLIC4 STC1 LRP8 SDCBP TTR VPS37C RALB MYH14 RAB18 MYLK GDI1 APOE PPP2R2A TLR6 PSAT1 EIF4A1 EIF5A SLC37A2 FTH1 GNG10 VCAN FLNB DSC3 PGLYRP2 FUCA1 CCM2 RHOA PSMC5 TCIRG1 CEACAM1 NAALADL1 UBE2V1 PRMT5 RPL7A NAPG STXBP1 TIMP1 PARD6B SORL1 HARS1 SH3GL1 RPS24 TPM3 TFRC FASN TSPAN6 UBE2K PRRG1 RAB25 BCAS1 GALK1 PARK7 NDUFB10 ITGA2 PEBP1 VTA1 THY1 CFL1 SERPINB7 TMED9 DDX39B KPNB1 CCT5 F2 SLC19A3 PLPP2 ITGB6 ETFDH LGALS9 WWP1 VNN2 EIF3L MEP1B PPP2CB VAMP7 PLOD2 SRSF7 NAP1L4 CLEC3B SNRPE SERPINI1 RAB2A ATP6V0C TOR1AIP2 FGB AKR1A1 EEF1A1 RAP2A NOS1 CCT4 GLB1 HSP90AB1 GPI DHX9 EPB42 RAP1A DPP4 BLVRB GFM2 CRYAB HPX ATP6V0D2 CHMP2A MGAT5 SCARB1 TXN TM4SF1 ARSD HNRNPD GRTP1 RPS19 PIGR RPL9 LRP2 CAPG RPS12

Column: 12951_2023_1834_MOESM9_ESM.xlsx-Table_S5-Unnamed_1
Caption: the abundance level of which increased or decreased with time (Fig. 3A). Cluster 1 (2**9**)  Additional file 9: Table S5. Protein-protein interaction in clusters 1 and 2
Genes (383): CIB1 SYNCRIP TPPP3 DSTN AKR1A1 RAB22A CCT5 RPS3A PARD6B HSPA2 SH3GL1 CHMP4C CAPN5 GNL1 SCN2A TECR IST1 RPS27A AFM CDH13 RPS10 NPC2 C4BPA PADI2 ANO6 PSMC5 A1BG PGM2 UAP1 TMPRSS4 MEP1B STIP1 RAN TTR TMPRSS2 BASP1 CTSS ATP6V0C DPP7 RAB11B CTSB MGST2 ANXA6 DHX9 GBA1 NAPG FCGRT CCN2 ITGA3 RAB5A PSMA6 ACAT2 YIPF3 ENTPD8 STC1 FN1 ATRN LPAR3 TPM3 SOD3 CD2AP FETUB CHMP2B ESYT2 PHPT1 WWP1 DNAJA1 SNAP23 PTPRG GPI DPP4 MME ST13 EPB42 HAPLN3 VDAC2 RABAC1 BCAS1 RAB2A SLC16A6 RPS24 ATP6V1E1 GC PTPN6 ATP9A COPB2 PTGES3 SERPINI1 CDH17 SLC28A2 RPL3 RPL8 SRSF7 YWHAB CC2D1B UBE2K NEU1 RPS19 CAPN1 CLEC3B FTL NUCB2 TLN1 COL3A1 RPL35A ITGA5 TEK CTSL APOA1 VPS39 VAMP7 EIF4A1 RUVBL1 SLCO1A2 ATP8A1 PSMA3 RAP1A HSPA4 TCIRG1 MARCKS ERBB4 CTSA GPM6B PPP2R2A CEACAM1 HSP90AB1 GFM2 VPS37B NAPA MTOR HP VCL PRDX2 GRTP1 CUTA SORL1 SDCBP RPS6 RAP1B RAB5C ATOX1 RTN4 APOE CRYAB THY1 FAM120A CPNE3 NUCB1 ERMP1 VPS4B FMO5 RPL18A GIPC1 VCAN BROX GNG10 ITPR3 CD63 FERMT1 EIF4A2 SLC75A1 STXBP2 SCARB2 CD58 VTA1 SF3B3 ARL1 TUBB2B AARS1 ARF1 RAB18 RAB25 GDI1 ATP6V0D2 CSPG5 KRAS DHX15 NBL1 TKFC F2 FGA F11R ORM1 CDH1 GYS1 PSMD11 ALPL AZGP1 SOX3 STT3A IFNG HPX PARK7 FTH1 HARS1 TUBB4B RHCG PLOD2 COPA RAB5B ERP44 RPS3 RPL24 PPP2CB HNRNPM GALK1 FUCA2 PLA2G7 ATP11B PATJ ATP6V1C1 KRT8 VPS37C TM9SF3 SLC44A4 NEDD4L CD81 HNRNPD CD5L CCT8 UBE2V1 YWHAZ AP2A1 TIMP1 PGAP6 ANXA5 PDZK1 GNS SCAMP2 MELTF EIF5A DNASE2 NAALADL1 TRAPPC8 ACTC1 IFITM1 AGPAT3 GCA GAK HNRNPU GAPDH JCHAIN RPL4 ITGAV ARPC1B ALDH6A1 RPL10L TFRC CA1 TUBA4A TLL2 SNRPE ATP6V1D LDHB EPHB6 VPS16 ACOT7 PRKCD FUCA1 DAD1 PFKL VNN2 MMP2 SCARB1 CTSC APOC3 HUWE1 RPL9 ATP2B1 FGG CLDN7 CCT4 SOD1 MUC4 TPM1 AGA MPZL1 ILK RPL6 EEF1A1 TALDO1 RPL21 NME2 GRN MARCKSL1 FASN DDX39B TMED2 MFGE8 CFH DYNC1I2 HRG PSAT1 PEBP1 PSMD3 RNASET2 SLC3A2 FCN2 CHMP2A NTNG1 SUMO2 PRDX1 RPS8 RPS4X FGB LRP2 ACP2 RAP2A PIGR MYLK ITM2B SERPINB7 RAB9B ALB RACK1 FLNB PGD LTA4H KIF21A ITGB6 CRKL RPS18 CCM2 TUBB2A RALB UEVLD IRF3 RPL13A ANXA11 EIF3L PDHA1 PDGFD ESYT1 STAT5B RAB14 CDCP1 CAT LRP8 PLPP2 ITGB3 SLC3A1 DDX17 PLG ACP5 PSMC6 VAMP2 ELOB LDLR STUB1 EPHB2 APOA4 STXBP1 RHOA PRMT5 PSME2 TM4SF1 TMEM106B TXN ATP6V1C2 CD38 USP5 MYO6 TMED10 NAP1L1 RPS12 PSMD2 CST3 CD55 EFNA1 KPNB1 CDC50B GLB1 PLLP ACSBG1 ALDH3A2 BAG6 ATP6V0D1 NOS1 SYPL1 NDUFB10 USP15 HEXB TMED9
